Paper: PMC4480793
Gene lists read by software from the paper's tables and supplementary files (Rummagene). Names were converted to human gene symbols, whatever the organism studied; row order is not kept.

Column: v1.xml-Table_1-Gene
Genes (24): TTC8, COL9A2, STK38L, NPHP4, RHO, BEST1, RPE65, RPGR, FAM161A, RD3, PRCD, NHEJ1, IQCB1, SLC4A3, SAG, CNGB3, ADAM9, PDE6A, CNGB1, PDE6B, CCDC66, PCARE, COL9A3, RPGRIP1
